Paper: PMC12887786
Gene lists read by software from the paper's tables and supplementary files (Rummagene). Names were converted to human gene symbols, whatever the organism studied; row order is not kept.

Column: main.nxml-Table_1-Gene; main.nxml-Table_2-Targets
Genes (12): AKT1, BCL2, CCL3, CCL4, CCL5, CXCL8, CXCR4, CYBB, MAPK1, NOX1, SETD2, TP53

Column: mmc1.xlsx-Sheet1-Gene_names
Genes (294): ABCC1, ABCD2, ACE, ADH1B, ADH5, ADK, ADRB1, ADRB2, ADRB3, AHCY, AKT1, AKT2, ALDH2, ALPG, ALPL, ALPP, ANXA5, APOA2, AR, ARSA, ATAD2, ATM, AVPR1A, AXIN1, BACE1, BAD, BAX, BCHE, BCL2, BIRC7, BMAL1, BMP2, BRAF, BRD1, BRD4, BST1, CALCRL, CASP1, CASP3, CASP7, CASP8, CASP9, CBR1, CCL3, CCL4, CCL5, CCNA2, CCND1, CCNT1, CCR2, CCR4, CCR5, CD1A, CDK6, CFB, CFD, CHEK1, CHRM1, CHRM2, CHRM3, CHRM4, CHRM5, CLK1, CLPP, CMA1, COMT, CTSB, CTSG, CTSK, CTSV, CXCL8, CXCR4, CYBB, CYLD, CYP1A2, CYP21A2, CYP26A1, CYP2A6, CYSLTR1, DAPK1, DCK, DDR2, DHFR, DHODH, DOT1L, DPEP1, DPP4, DUOX1, DUOX2, EED, EGFR, EPHB2, EPHB4, EPHX1, ERBB4, ESR1, ESR2, F10, F11, F7, F9, FABP4, FABP6, FABP7, FDPS, FFAR2, FGFR1, FNTA, FYN, GATA3, GPBAR1, GPR35, GPR84, GRM2, GRM3, GSTP1, GSTT2, HCK, HDAC1, HDAC3, HDAC6, HDAC8, HIF1A, HK1, HK2, HMGB1, HRH1, HRH2, HRH3, HSP90AA1, IDH1, IDH2, IGF1R, IL10, IL2, IL4, IL6, IMPA1, IMPDH1, IMPDH2, ISG20, ITGA4, JAK2, JAK3, KARS1, KAT6A, KCNN3, KDM4A, KDM4B, KDM5A, KDM5C, KDR, KEAP1, KIF11, KIT, KLKB1, KRAS, LCK, LDHA, LDHB, LGALS3, LIMK2, LPL, LY96, MALT1, MAOA, MAOB, MAPK1, MAPK8, MAPKAPK2, MC3R, MC4R, MC5R, MCL1, MDM2, MET, METAP2, MGLL, MIF, MLKL, MMP12, MMP13, MMP14, MMP2, MMP3, MMP7, MMP8, MMP9, NAT1, NCKAP1, NCS1, NFKB1, NKX3-1, NLRP3, NOS2, NOS3, NOX1, NOX3, NOX4, NOX5, NPY1R, NPY2R, NQO1, NQO2, NR1H2, NR1H3, NR1I2, NR1I3, NR3C1, NR3C2, NR4A1, P2RX4, PAK2, PAK5, PAK6, PARP1, PARP2, PCNA, PDE3B, PDE4B, PDE4D, PDE5A, PDK2, PDPK1, PGF, PGR, PIMREG, PIN1, PKM, PLAU, PLG, PLK1, PLK4, PNMT, PPARA, PPARG, PREP, PRMT3, PRMT5, PSMB4, PSMB9, PTEN, PTK2, QPCT, RAB5A, RARA, RARG, REN, RIPK1, RIPK3, RORA, ROS1, RPP21, RXRA, SERPINA1, SETD7, SGPL1, SHBG, SLC18A2, SLC1A2, SLC5A1, SLC5A2, SLC9A1, SNAI2, SPAG1, SPHK2, SRC, SREBF1, STAT1, STS, SULT1E1, TBXAS1, TDO2, TDP2, TEK, TGFB1, TGM3, THRB, TLR4, TMIGD3, TMPRSS6, TNK2, TP53, TRAP1, TXNRD1, TYRP1, USP7, VCP, VDR, WAS, WDR5, XIAP, YES1, ZAP70

Column: mmc1.xlsx-Sheet2-ChEMBL_Target
Genes (127): ABCC1, ADRB1, ADRB2, ADRB3, ATAD2, ATM, AVPR1A, BACE1, BCHE, BCL2, BRAF, BRD1, BRD4, CALCRL, CASP1, CASP3, CASP8, CCR2, CCR4, CCR5, CFD, CHRM1, CHRM2, CHRM3, CHRM4, CHRM5, COMT, CTSB, CTSK, CYP1A2, CYP26A1, CYP2A6, CYSLTR1, DDR2, DHFR, DHODH, DOT1L, EED, EPHX1, ESR2, F10, F11, F7, F9, FFAR2, FGFR1, FYN, GPBAR1, GPR35, GPR84, GRM2, GRM3, HDAC1, HDAC3, HDAC6, HDAC8, HRH1, HRH2, HRH3, HSP90AA1, IDH1, IDH2, IL2, IMPDH1, IMPDH2, ITGA4, KAT6A, KCNN3, KDM4A, KDM4B, KDM5A, KDM5C, KEAP1, KLKB1, KRAS, LCK, LDHA, LDHB, LGALS3, LIMK2, MALT1, MAPKAPK2, MC3R, MC4R, MC5R, MCL1, METAP2, MGLL, NLRP3, NOS2, NOX4, NPY1R, NPY2R, NR3C1, P2RX4, PARP2, PGR, PIN1, PLAU, PLG, PLK1, PLK4, PPARG, PREP, PRMT3, PRMT5, PSMB9, PTK2, QPCT, REN, ROS1, SLC18A2, SLC1A2, SLC5A1, SLC5A2, SLC9A1, SPHK2, TBXAS1, TDO2, TDP2, TMIGD3, TMPRSS6, TRAP1, USP7, VCP, WDR5, YES1

Column: mmc1.xlsx-Sheet2-HERB_Target
Genes (71): AKT1, ALPG, ALPL, ALPP, ANXA5, AR, AXIN1, BAD, BAX, BCL2, BMAL1, CASP3, CASP9, CCL3, CCL4, CCL5, CCND1, CXCL8, CXCR4, CYBB, CYLD, DUOX1, DUOX2, EGFR, EPHB2, FABP4, GATA3, HIF1A, HK2, HMGB1, IL10, IL4, IL6, KARS1, KDR, LPL, LY96, MAOA, MAOB, MAPK1, MAPK8, MLKL, MMP14, MMP2, MMP9, NAT1, NFKB1, NKX3-1, NOX1, NOX3, NOX4, NOX5, NR4A1, PAK2, PARP1, PCNA, PKM, PPARG, PSMB4, PTEN, RIPK1, RIPK3, RPP21, SNAI2, SRC, SREBF1, TEK, TGFB1, TLR4, TP53, TXNRD1

Column: mmc2.xlsx-sheet-Unnamed_2
Genes (9): ABCC1, AR, CYP11B2, ESR2, HDAC2, INSR, LTB4R, SHBG, SRC

Column: mmc2.xlsx-sheet-Unnamed_3; mmc2.xlsx-sheet-Unnamed_4
Genes (18): ABCB1, ABCC1, ABCG2, ALOX15, AR, CXCL12, CYP11B2, CYP19A1, CYP1A1, EGFR, F3, HDAC2, INSR, LTB4R, MMP2, MMP9, SHBG, SRC

Column: mmc2.xlsx-Sheet1-STITCH
Genes (11): ABCE1, ANO3, CTTN, FGF19, FGF3, FGF4, LTO1, MSH3, MYEOV, PPFIA1, YAE1

Column: mmc2.xlsx-Sheet1-drugbank
Genes (56): ACP3, ALDOA, ALKBH3, ANO1, CCKBR, CD44, CHEK2, CIB1, CILK1, CSF1R, CTSD, CYP2A6, CYP2C8, FABP6, FGFR3, FLT1, GPER1, GSK3B, HDAC4, HEXB, LDHC, LEF1, MUC1, MUC16, MYLK, NDUFC2, NEK3, NUCB2, PIK3CA, PRKACA, PRKCA, PRKCD, PRKCE, PRKCI, PRKD1, PSMB8, PTEN, PTGS2, PTK6, RCVRN, RHOB, S100A8, S100A9, SEMG1, SLC5A8, ST14, SULT1A1, SULT1A2, TAS2R16, TERT, TFF1, TMPRSS2, TNF, TNK2, TRPM8, XIAP
